Paper: PMC11911800
Source: Rummagene, which extracts columns of genes from supplementary tables. Genes are given as human symbols even where the study used another organism, and not in the table's order.

Column: ccr-24-3149.nxml-Table_2-Unnamed_0
Genes (12): IFNG, IDO1, PDCD1LG2, CD274, CD86, GOT2, HAVCR2, CD80, CTLA4, PDCD1, RPE, LDHA

Column: ccr-24-3149_supplementary_table_s3_suppts3.docx-0-Unnamed_0
Genes (5): PHLDA1, CCND1, DUSP4, EPHA2, DUSP6
